Paper: PMC11531390
Source: Rummagene, which extracts columns of genes from supplementary tables. Genes are given as human symbols even where the study used another organism, and not in the table's order.

Column: NIHMS2024325-supplement-10.xlsx-Table_S3-Table_S3_Comparison_with_previous_studies_related_to_Main_Figure_3
Genes (842): CCN5 CHRDL1 PRDX1 ERBB2 PI3 TCN2 SIAE CALB2 LDHB PDCD1 SERPINB1 AMBP COLEC12 ADGRG1 GP1BA NCS1 PCSK9 GSN NPDC1 CD163 MDH1 RHOC VWA1 DDC SERPINB6 PRELP CST6 CDH15 GALNT7 AOC3 MOG CR2 IGFBPL1 RBP4 HMOX2 DDR1 AMBN SLC16A1 NME3 CTSH NTRK3 DNAJA2 MAPT LIFR SCARF2 LPL RET CD40 FABP4 KLK1 NCAN ADAMTS15 TFF2 ABHD14B CPXM1 REG1B NEFL PVALB CTSL IL18BP FOLR3 CRLF1 PDGFA STK11 DPT CD59 GSTP1 TNFRSF10C PLAU IL1RAP IGFBP1 MSMB CP CD160 SPON2 MB RWDD1 SOD2 SORT1 CBLN4 KLK11 TNFRSF1B MANSC1 XG TGFA DNER SORCS2 ESAM TEK TNFRSF9 L1CAM TIMP1 WFDC2 GMFB MET VEGFC MILR1 THBS4 FABP5 SSC5D IL12B WARS1 MMP12 TIMP3 FST TFF3 NPTXR CRIM1 PTPRN2 SEMA7A TNFSF14 LDLR CHI3L1 TINAGL1 VASN PTS PEAR1 PPP1R2 CD38 CRH TGFBR3 HYOU1 IGSF8 BAMBI COL4A1 MCFD2 AMY2A MMP1 LRP1 TNFRSF11A CALM2 XPNPEP2 QPCT SCARB2 CCL16 DNPH1 TXNRD2 CTSZ PLA2G15 LILRA5 PLA2G1B RNASE3 LAIR1 DAG1 DLK1 TGM2 VGF WFIKKN2 PLXNB3 CLEC14A ITGB5 ATP5IF1 CA4 NRP1 OMG ANPEP DBI CA2 ACP5 PPIB SPINT1 ST3GAL1 RGMA GOT1 SNAP29 EDAR VCAM1 SEZ6L2 ANGPTL2 FCN2 CPB1 ST6GAL1 NPY TAFA5 MATN2 NELL2 NOS1 YWHAZ RGMB DPP10 FAP HBEGF VEGFA KAZALD1 CD5 EGFR TFPI CSTB CXCL16 PON3 LHPP CD300LF PTH1R BTN2A1 MIF PCDH1 FGF5 CNTN5 CCL25 NRXN1 IL17RA SEMA3F REG1A KDR BST2 DPP4 NPTX2 ITGB1 PRL IL13RA1 TNFRSF11B NOTCH3 ALDH3A1 BMP4 DTD1 SMPD1 LRIG1 ERBB4 DTX3 SEZ6L TNFRSF12A GPNMB CCL21 HSPA1A PGLYRP1 TNXB F11R CNTN1 ABL1 GZMA HARS1 KLK4 PLXNB2 PCOLCE CD14 THOP1 PLTP ICAM2 NOTCH1 IGFBP7 LAMA4 PPP3R1 KLK6 SMPDL3A CD164 CREG1 CFC1 IGFBP6 SUMF2 CC2D1A IL6R PDCD5 F2R GFER APOM PDGFRB SDC4 CAPG ENPP5 GPC5 P4HB CEACAM1 GLOD4 CCN4 MZB1 TNFRSF21 WWP2 RNASET2 FGF19 NADK PPCDC CXADR KLK13 ANGPT2 MMP10 PGF GAS6 AHSG FABP1 CRELD2 TXLNA LACTB2 CCL23 CDH2 ANXA4 ENTPD2 MEPE ALCAM DCN KIT LILRA2 CTSD CD79B FCGR3B ADAM23 PILRB PODXL2 KYNU PRCP RBKS GFAP SPRY2 LILRB5 NELL1 TGFBR2 ANGPT1 SPINK1 CCN1 GGT1 OXT FAM3C COL18A1 GLB1 RELT FAS EGLN1 CHL1 CNPY4 SOST SIGLEC7 ITM2A LYPD3 ALDH1A1 TNFRSF8 IL15 KITLG CPPED1 MDK WNT9A COL1A1 KYAT1 GFRA1 CRTAC1 CD55 SPARCL1 CRIPTO GDI1 ICOSLG ANG PAM ITGAM FABP2 CRHBP APOA4 ALDOA VCAN SPINT2 CA3 MMP3 IL6 MARCO IL19 LILRB1 CIAPIN1 CD46 ADGRE2 GOLM2 VSIG4 CNTNAP2 CD44 FCGR2A CCL8 CRKL LILRB4 NCAM2 CD99L2 CPE APP MANF TNFRSF4 CST7 CD244 DKK1 IGF2R GHRL MCAM GALNT2 CNDP1 CALCA VEGFD FUCA1 SCARF1 CHRDL2 VNN2 SCAMP3 PRTG ROBO1 PILRA PON1 IL2RA CDH5 NUDT5 ADM CCL22 EZR GUCA2A C1QA CD33 BOC TNFSF12 GDF15 LGMN CLEC7A IMPA1 CLSTN1 KLRB1 PECAM1 BPIFB1 CD4 BCAM ANXA3 ANGPTL1 CSF2RA PCDH17 CD27 OSMR PRSS2 IGF1R ADGRG2 EPS8L2 PPIA FUT8 CDON F2 IL10RB ADAM8 DNMBP CTSB LAIR2 IL18R1 SIRPA CD8A DSG2 CRHR1 PTPRS CD274 CTSV DKK3 ENPP2 CTSF COL6A1 ATOX1 FKBP5 LRPAP1 APLP1 QDPR STC2 CA14 GUSB ROBO2 LGALS3 ESM1 BCL2L11 IGFBP4 NDRG1 CPM PAG1 IL18 YWHAB DDAH1 SPON1 CLEC11A TFPI2 VWC2 CXCL9 MME PTPRF DRAXIN NRP2 FKBP4 TNFRSF13B NECTIN4 CD300C IL36R CXCL8 LAMP2 PTN CDH1 MSLN MFGE8 VTA1 FURIN THBS2 MIA PRSS27 DKK4 DBNL TFF1 PLPBP NUCB2 EGFL7 TPP1 TIMP4 FGFR2 CCL19 MFAP5 CGA NPTN SPP1 CSF1 KLK10 IL4R CST5 KNG1 CDH3 SIGLEC10 ASAH2 PAMR1 AMY2B ACAN EPCAM TNR LGALS1 VSIR SCARA5 CLSTN2 NSFL1C THY1 NPTX1 GFRA3 CCL24 MATN3 SELP ACP6 TRIAP1 TNFSF13 CD276 C4BPB CD200 DCTPP1 IFNGR1 CANT1 TPI1 CDH6 FSTL3 WIF1 SOD1 RETN CGREF1 HSPB1 CTRC ITGB2 VWF CCL15 JAM2 DSG3 EFNA4 HTRA2 EPHB6 NPPC IL17A MITD1 ULBP2 IL17D S100A11 EDA2R RTBDN CA12 CCL17 OLR1 APEX1 RSPO3 CCN2 SMOC1 ANGPTL3 MSR1 ARSB TNFRSF13C IGFBP3 C1QTNF1 MEGF9 GALNT10 LRRN1 ENO2 LDHC TIE1 NID2 FOLR1 GPC1 TMSB10 GPR37 PVR LILRB2 DPP6 CD93 ENO1 CKAP4 CALB1 SNCG TNFRSF6B GGT5 NRCAM CD83 GRN CCDC80 FIS1 CX3CL1 PLAT SFRP1 SEMA4C TNFRSF10A IFNLR1 EDIL3 NBL1 CCN3 CNTN2 SHMT1 CPVL GLO1 ICAM3 GAL AGRP CCL14 PSME1 CXCL1 CTRB1 CNTN3 TXNDC15 IL1R2 CST3 BCAN LAMP1 IDS SIRT2 PHOSPHO1 FOLR2 HAVCR2 EGF VTN TACSTD2 CA11 CD302 CLMP OGN NTRK2 NID1 PARK7 OGFR PTGDS EPHA2 ADAM22 ROR1 ADAM15 TNFSF13B ACY1 SPINK6 LTBP3 KLK8 ENTPD6 CHGB ADA CCL3 SPARC SIGLEC5 CA9 DCBLD2 ANGPTL7 THBD BLMH RARRES2 EFNA1 CLEC1A CLEC5A PIGR CD300LG ART3 PEBP1 F3 CRISP2 EPHB4 MSRA MESD ACVRL1 AGRN FLT3LG FYB1 SDC1 XCL1 GLRX CHIT1 SCGB1A1 IL1RN TYRO3 FETUB SCLY CD58 TXNDC5 CD300E TXNRD1 GFRA2 ARSA HSPG2 NECTIN2 OSCAR BSG ERBB3 ADGRE5 CCL2 ICAM1 IFNGR2 ANGPTL4 CPA1 CXCL10 RTN4R CTSO LTBP2 SERPINE1 DPP7 FLT3 PDGFRA EPHA10 SCG2 B4GALT1 GHRHR ADAMTS8 HGF COMP SEMA4D REG4 SERPINB9 PTPRZ1 IGFBP2 LTBR GGH PLAUR SELPLG LCN2 PRSS8 MEGF10 CTSS LAYN PROC CXCL5 EFEMP1 SUSD2 NT5E ENPP7 SFTPD FLT1 SNX9 CES1 CD84 ENG C2 TNFSF10 FLRT2 B4GAT1 IL17RB LGALS4 IDUA TNFRSF19 CNTN4 CBLIF PKM ISLR2 TNFRSF1A IL34 IL1R1 OBP2B PLXNA4 TGFB1 TNFRSF14 PNLIPRP2 CTSC FCER2 HNMT MYOC METAP2 SIRPB1 AXL TMPRSS5 TGFBI CPA2 CLUL1 DLL1 DSC2 C9 FASLG NCAM1 LIF GDA CD109 LRP11 CDCP1 SMOC2 CD69 REG3A NXPH1 CD74 PGAM1 LY6D CD1C PDCD1LG2 BMP6 NFASC CD99 SIGLEC1 TLR3 AGER IGSF3 SPOCK1 SLITRK6 EPHA1 GH1 LGALS8 GAPDH SERPINB8 BST1 ADGRB3 SLITRK2 NOMO1 HYAL1 CXCL3 COL6A3 HMOX1 EIF4EBP1 TREM2 TNFRSF10B SIGLEC9 SORD S100A4 CD22 PIK3IP1 LGALS9 YWHAG CD177 ICAM5 PLXDC1 STC1 CD48 APOC2 PGLYRP2 CD209 BTN3A2 MDGA1 FRZB OMD SCG3 CCL4 IL6ST ADA2 CLPS

Column: NIHMS2024325-supplement-11.xlsx-Table_S4-Table_S4_Comparison_of_significant_proteins_associated_with_ADAD_in_sAD_with_demographics_of_samples_from_sAD_cohort_related_to_Main_Figure_3
Genes (2011): UBE2E3 ELK3 KIR3DL3 PRKN QSOX1 IL6R ELP1 BORCS5 DSTN NBR1 IGF1 NCAN EPHA10 CLCA1 RGS13 LRIG3 CDKN3 SERPINA11 CD320 GRIK2 SPA17 JTB MSMP TEAD4 NMNAT1 IDI2 STX1B NDRG3 EFS DEFA5 LRRTM4 PTPA FH S100A5 SHANK3 QTRT2 MAN1B1 GPC1 NECAP2 TCN1 OIT3 GAGE2D PALMD CEBPA HERC1 VCX3A CDH12 NLGN2 USP14 RGMA EHD3 CUZD1 USP12 AFP PTPRS IL18BP RBP1 AFM POLB GCA SVIP PSMD9 SH2D1B UBE2V2 RWDD1 UFM1 DNAJC10 TMEM132D AKR1B1 SOX10 PNPO S100A10 SH3GL3 ARHGAP45 S100A16 GABARAPL1 GPC6 EGFL6 SH3BGRL2 SMURF1 SFRP5 PSG6 B4GALNT1 DDAH1 WNK3 SPATA20 PITPNB SSU72 IFNAR1 NTRK3 WBP2 MACROD1 TGFB2 TGFBR3 SDSL CSNK2A1 INPP4A HSPBP1 ROBO1 PSMD7 TP53I3 IL17RC FAM221A MANF CTF1 THSD1 EIF3M CPE CFDP1 LIF LILRA5 MAP1LC3B CHFR CLYBL CAPG DNAJC19 CBR1 KCTD6 GNPNAT1 DYNLRB2 SCLY PRKAR1A FLT3 SNX5 CDC42BPB ANGPTL7 ORC6 SNRPF SRM FOXO1 PIK3R1 CCL15 PSMB9 SF1 GSTP1 SPARCL1 CDYL2 ARL11 PPIL3 PCBD2 FADD TSR2 KREMEN2 SNX16 PUDP GJD2 ATP23 PATE1 RHOT1 NUDT2 UROD ADH1B GAGE2B ZCCHC17 RTL6 FAM20C GPNMB DOK1 ATP6V1C2 ITGA6 AZU1 ENAH PRLH PTPN4 TP53I11 PAFAH1B2 NT5DC3 MYL4 FST DSCAML1 UNC5B CETN3 NELFE NUBP1 NISCH BOLA1 ZRANB1 SYT12 NCKIPSD ELAVL1 CPVL C17orf67 HYOU1 CILP LGALS8 SHMT2 SNTN RFX5 H1-2 LRP10 IL1RAPL1 SUMF2 THEM4 PTS TNFSF8 GSK3A RND1 PDLIM4 NOTCH1 TSLP TIPRL ADAM23 GNAI3 TENM4 IGFLR1 HHIP HACL1 DTX3L NUDT16 RBM23 TESC LAP3 ADGRF5 EIF4B TIMP3 RAP1GAP BCL2L1 HSP90B1 GTF2I AOC1 MIF ACAA1 TREM1 TF DNAJC27 BCL10 MTIF3 GNAI1 DTNA CDH7 RAB13 TNFSF15 VSTM1 BUD31 UCHL5 CASP8 TXNRD1 PRDX1 PSPC1 VSNL1 RAB1A COQ9 GPC5 CD209 PITPNA HDHD2 HTRA1 MAD2L1 SOD1 NDEL1 TLNRD1 BRK1 RNF141 TSTD1 WNT3A GPCPD1 PLXNC1 STAT1 LRRN1 PPP1R1A CLEC11A WTAP CHST1 TWF2 ASPH OSTF1 PRKCQ SNRPA1 HAUS1 ELMO1 PLCD3 LPL CYCS SPI1 CNTFR PPP1CC CFC1 NR3C2 UBB FGF16 ADAM7 MPG GAS7 PPP1R9B RIC8A KRT7 GNLY MAGI2 OLFM2 CD68 RANBP3 CD300E CAB39L PLVAP EIF4G2 PCDH17 KLRG2 AIF1 ADAM10 RPRD1B DDX19A BTC BHMT2 NRP2 YWHAG SF3B6 TAX1BP3 GNPTG CHP1 MRRF RAB3D PTPN7 CPD LARGE1 JUND TCEAL3 GRB2 MANSC1 SKP2 UPP1 GBP5 TPPP3 CPLX3 RAB32 GRIPAP1 NIF3L1 CFL2 DLAT SNTA1 IGFL3 BCAM GCHFR SNX11 RPAIN CEACAM4 DLK2 CCDC134 STAT5B MAD1L1 FGR PCDHGA2 TFAM SYT11 DRAXIN TRAPPC2 FAM209B MILR1 TDP1 PLAU TMOD2 FRZB CNTNAP2 DCLK1 CHCHD7 SLITRK4 SAP18 RLBP1 SIRT2 CRP PRKACA NDRG2 LMO4 SCGN UNC5A REG3G PDCD5 SNRPA SPINK13 FHOD1 SERPINB9 GABBR2 CCDC80 GALNT4 IFIT3 CKM GAP43 MTHFD2 FKBP4 SPOCK1 FIS1 BIRC7 MGAT4C EFCAB14 HSPA1B PCLAF EPS15L1 PUF60 DNAJC17 TPPP2 C1QTNF1 ERP44 RPS27A NUDT7 PLTP AHSP SLITRK2 MMP3 PPP2R3A EPHB1 TBCE GDI2 XPNPEP1 NUCB2 NFKB1 ARL5B ALDOC KIF3C VPS26A PGM1 UNC13D PLD3 YBX1 GLUL CUL4B GLTP PHYH LANCL1 COCH VWC2 PCDH10 SPINK14 SV2A ASL ZNF276 SYNCRIP LRP11 NOMO2 CBL B2M PPP3R1 BOLA3 PDXP MFAP3L SPART MSRA YBX2 NRG1 SH3BP5 PFKFB4 NEURL4 DDHD2 RPP25 CXCL14 RAB3C AGFG1 FTHL17 FBLN7 CAMK2D MYDGF HPCAL1 STXBP6 CHRD AGT SELE UCN3 SLAMF8 PARVA DYNLT3 IL17B FCGRT USP10 BTN3A2 SPON1 PRPF6 CNPY3 XPO5 THG1L NECTIN1 PKN2 IRF5 ERBB2 AXIN2 GRK2 ICAM3 EML2 ENTREP1 SNRPE MSC SCGB1D2 CNPY4 AGRN CERT1 HAX1 CRIP1 PEAR1 EOLA1 NUDT16L1 CD14 ANXA4 NECTIN2 PLCXD3 CLTC MAPK8 NPLOC4 MAP1LC3A RGS7 NRG3 SAP30 EPS8L2 LRP6 IGBP1 KIAA0319L CHN1 ADGRF1 UBL4A CNOT1 POMK CUL1 SH3GL2 LSM4 ICAM5 VWA2 RAB5C IGFBP5 CISD2 KBTBD11 PABPN1 FAAH2 RABL6 MAPK13 NECAB1 TNFRSF1A IFT38 CABP7 SCARF1 PHKA1 SHANK1 CLCA2 DEFB110 MYL11 MATN3 KIF1C MADCAM1 CYB561D1 PRDX3 MET TBCC ALDH7A1 PCBP1 RACK1 FSTL1 HSPA8 GIPC1 OLFM1 SVEP1 SUGT1 CNTN5 ULBP1 NUDT9 TNFRSF21 NUTF2 ISOC1 AASDHPPT ZG16 FEN1 ARF3 PEF1 F5 CMC4 FKBP5 TFRC MFNG STX2 KATNAL1 HS2ST1 PRKAR1B PCBP3 SH3PXD2B NTN4 EIF4A1 EXOSC5 ESS2 MAN1C1 TNNT3 CNRIP1 TPI1 FLRT3 RGS1 ITLN1 NDUFAF8 LIMD1 PSMB1 NEO1 CLEC3B PTPRJ ZNF483 SULF2 ALDOA MAPK1 KRT5 RCAN2 TPD52L2 KDM8 PABPC3 CXADR NFE2L1 DSCAM HSPH1 CD8B HDGF NAXE HBQ1 CYB5R3 FAM171B FKBP14 EIF3G MAGOHB PRTFDC1 STAMBPL1 RAB6B S100A8 VSIG4 LRRC4C CMIP C11orf68 SYF2 LTB4R RGS19 RAB5A EPHB6 PTPRD MEMO1 OTC SAXO6 ASCC1 EFNB3 FAS GNG12 HSPA9 UBE2E1 POP7 NETO2 RDH13 TNFRSF11A SH2D3C SIRT6 QPCTL PIN1 CD300A LILRA1 RGS10 ARHGAP5 CD226 KIRREL3 GOT2 CPLX2 NME4 GID8 VCX CPB1 ANP32A DNAJB12 B3GNT2 CES3 JPT2 NCMAP EVA1C UNC93B1 CHI3L2 REXO2 USP25 RSPO3 ATF6B PGR SUDS3 AMPH ARHGEF2 KLHL2 FAF2 DPYSL5 PAPPA2 CHMP3 SUOX IKBKB GDF10 IFNGR1 PHB2 NUDCD2 CLEC4D UTS2B SULT1A1 PEX14 CAMK2A BLVRA AGAP2 UGP2 SPTLC2 VSIG2 FAM9B PTN AIF1L CA10 RPN1 PEA15 ROBO2 FCMR PREP MMADHC NMT1 SH3BGRL3 GM2A MRAS MZF1 PTK2B NPTX2 GXYLT1 PDHX FLNA ARHGAP30 NT5C ADAMDEC1 ASAP2 BPNT1 GSC2 LOC102724197 YY1 SULT1E1 SYT1 STMN3 SEMA4A PIGR SMAP1 CASQ2 TRIM9 DEPP1 IMPDH1 LSP1 POLR2K AMIGO2 FIBP MDH1 GALNT16 EPHB2 NELL1 MGAT5 CDKN2C UBL3 COLEC12 PGAM1 MAN1A2 DLG4 LRFN4 PLAUR PGP TNFAIP3 CAMK1 FABP3 ST6GAL1 TMEFF1 AP2B1 DOK2 CALB2 PSMA2 LIN7B PTPN6 MARCKSL1 FSCN1 GABARAP PDIA6 NFIA HYKK NHLRC2 DSC2 CYB5D2 TTLL12 DAP SIGLEC14 PAPLN EDIL3 GDA GSTZ1 PPM1G MINPP1 VTI1A CHGA EDA OLA1 NBL1 TLR2 CALCOCO2 GMFG PSMA5 ANOS1 RAB2A OLR1 BAMBI CSTB RMDN1 TNRC6B SEPTIN5 H2BC12 HNRNPH1 AHCYL1 NMRK2 GAGE2A TXNDC12 MRPL38 SLIT1 FNTA MX1 PDIA5 XCL2 IKBKG L3HYPDH ARMC5 DNAJB14 CES1 UBC PHPT1 BCCIP NCAM2 TMPRSS5 EIF4EBP3 GSN MOG PCDHGC3 IL16 PPP2R5D PPM1F SH2B3 RPL11 NPNT EPHA6 SSBP1 METTL24 WNT10B SPAST TMEM132C MAGED1 MRPL12 MERTK RPS6KA3 PSMB2 HMOX2 IER2 CAMLG RBBP9 CCL13 KLHL7 PRTG PLXNB2 CUTC MAPK9 ANGPT4 GMDS CDNF STARD10 AKR1C4 PSMB5 SCG5 SMAD4 AHSA1 PPIL1 FGFR3 GFRA1 FUT2 PAICS DYNLL2 TMOD3 TMEM132A INSL3 HS6ST3 PEBP1 SYT4 C11orf87 NME7 FAM234B CFTR VCPIP1 TMEM8B MDGA2 FAM110A PPIB MXRA7 ACAP2 BRPF1 CD207 MEIS2 TTC9 NRXN1 CDCP1 HJV ITSN1 CRELD1 GFRA3 EFNB1 STX6 UBE2K DUSP26 LACTB2 NT5DC1 CBX3 MAPRE1 PDCL3 HDAC6 ADGRL3 BNIP3L TNC GGA3 PRKAR2B SRI MMP8 PCBD1 KLRK1 HSPA1A PSMB6 KCNMB3 STAR DNAJB9 EBAG9 HAGH NXT1 S100A9 F2 PLCG1 NUDT21 TSC2 ERO1A BMP15 PRKCG SCO1 REG1B ACSS2 B3GALT2 FZD7 WWP1 RPS4X HMGB1 RAD23B ELK1 ATF6 PCDHGA10 CTSD PLPBP TBK1 FGFR4 CTNNB1 LDHA PTGR1 LCN10 RBBP5 PLA2G7 PNMT SYT5 AKT1S1 CHTF8 UBXN4 RPE RAB37 GMFB RPL26L1 NT5C2 CASK EIF4H MRTO4 FLT3LG UBE2D3 ARID1A LILRA2 IFIT2 NXPH2 RNF215 ZBP1 SERPINB1 UFC1 DEAF1 TATDN3 TMEM59L PRC1 FAP CRPPA KHSRP IGF2R PYCARD KCNE5 UBASH3B PDIA4 TPO PIP4K2B DBI PCDHAC2 DAPK1 HAGHL EMC10 CISD1 C1QL2 CSF1R WARS2 HOXA11 RSPO4 UBE2H PRSS57 RAB18 AFAP1L2 CD248 ACE TMEM106B EIF4EBP2 SNX15 UNC5C PCDH9 ATE1 JUP MDH2 ACBD7 MVP TP53I13 SELENOW GRIA4 NDRG4 GGA1 NIP7 SEZ6L HMGA2 FABP4 YWHAZ CHRDL1 TSEN34 IL20RB TPST1 EPHA3 LRATD2 CHST2 CCL7 CST8 UBE2D4 SMARCC1 EGLN1 KLK13 ACAD8 CHMP2A KLF9 NUCLEOLIN RPA2 CBR4 GHRL EDF1 ATP1B1 UBE2M AIP TSC22D3 EIF1AD IL12RB1 PLEKHB1 IL6 GLIPR1 TCEA3 C1QL3 KIAA2013 THY1 CSDC2 FAM219B CNTN4 SUMF1 DIAPH1 ELAC1 NRGN DBNL SH3BP2 TRABD2A PCDHGA12 ADAM17 CCDC43 DDOST NEFL NAPA TTC1 GDF3 ENTPD6 INSR LGALS7 UBE2Z UBQLN3 LILRB3 MAP2K2 POLR1C PDPK1 RBP5 RPL5 BSG RTN1 CIMIP6 CAST LRP1 TMEM9 ERLEC1 ECHS1 SNRNP25 CSTF1 STAT5A CD300C NUDT5 ADAMTSL2 CYRIB ATG7 SLIT2 NUDCD3 ANGPTL1 CHST4 IDE GSS PSMC5 TMPRSS15 METAP1 APOA2 C1QTNF5 OPCML DBNDD2 SERPINC1 TNNI3 IFNGR2 PLCD1 TSG101 BAG2 STX3 PSMB4 GFUS UBQLN2 OTULIN ZP4 ARL3 MBL2 KPNA5 LGALS4 EFNA4 BTN3A3 NTN1 TSSC4 YWHAQ KDM4C MCL1 ANAPC10 HAVCR2 WWC1 YWHAB CYB5A MED20 KMT2D GSR BCAN HGF C1QTNF4 UBE2Q2 GTF2F2 FNDC4 STIM1 CRK BRD2 HNRNPM SKP1 PHGDH TFPI2 ADH7 ATXN3 CSRP3 FARS2 USP8 CHKB SRA1 GPC2 SPC25 RAB14 RAF1 HOPX UAP1 BDNF GDF9 LCK ASPSCR1 EFHD2 CEP76 UBE2J1 PAIP1 SHC4 PKLR RALA TAGLN GALNT1 MVK PDGFC PGLS ST13 FCGR3B HNRNPAB EYA2 VPS29 L1CAM CRIM1 IL36RN DSG2 CATIP ING4 STMN1 LTO1 IGFBP6 KLRC3 DPH7 PGK1 SCN2B GAL3ST1 ID1 TOM1L1 GMEB2 EXOSC8 WFDC3 NACA CD84 LRRTM2 NHP2 TMED9 EPHA7 BMP7 RFFL MEOX1 UBE2S CASP10 SEC13 PCOLCE ARF1 VAV3 SERPINA3 PTP4A1 RSPO2 MOB4 UBE2L3 IL17RB PCDH1 CD74 SGF29 HK2 CETN1 NELFA KIRREL2 ADH1A MTPAP ARHGEF1 DNER C1orf56 CCDC50 PRKCSH ARFGAP2 HSP90AB1 CAPN9 HPGD PRKCZ PDIA3 PLXNA4 SMAD5 ITPK1 METAP1D CAMK2B ADGRB2 ZNF264 FABP1 SOD2 PPIG SNCA ISLR2 LASP1 CHAD SELENOS YWHAE CCL5 PGA4 TAFA5 APOE VCP PDHA2 FUBP1 FZD8 GUK1 PUS7 HS6ST1 ZHX2 CALY PSMG2 PDP1 ATP5PF TMED2 PLA2G10 GLDN COA4 CACNB4 RAP1GDS1 THAP4 SMOC2 CADM2 APCDD1 MAPK3 SCUBE3 KIN GFER NSDHL ASAH1 HARS1 FYN MPZ PARK7 PCP4L1 ADAM9 TMEM132B AAGAB DBNDD1 DCTD LYN EVL MBD4 SPATA46 TBC1D25 TIAL1 ADGRG5 OLFM3 MED11 RHOB ARL2 PLBD2 HYPK PIH1D1 EPHA4 ACAT2 STOM CSMD1 FNBP1 CD80 NAB1 TMPRSS11A PDLIM3 PRKCB CETP SRGAP2 IL15RA AGR2 LIMD2 ILK UBE2V1 CAPN13 PON1 HMGB2 RAB6A CEMIP2 CDK5RAP3 NEUROG1 DPY30 PECAM1 S100A13 SSB AP2A2 MAP2K5 RDH16 CRYGD DUSP21 ADGRB3 MED28 ADPRS SPANXA1 SNIP1 CKMT1A GET3 SMOC1 DFFA TAGLN3 GTF2E2 UBE4A TANK CD99L2 TOLLIP PDE1B DSG3 SYNE2 NSFL1C HEBP1 NUDT3 PVR ICAM4 DNAJB8 ARID3C NDRG1 TKT TOP1 STX12 LMAN2L SYNJ2BP CMA1 MRPL1 NME1 WFDC2 CRKL CNOT9 MAGEA3 IRF6 THBS4 ANKRA2 APOM DYNLT1 HSP90AA1 BTG1 HSDL2 FLRT1 RNF146 NCALD ABL2 IFNL3 NEFH CCNH HMGCR ALKAL2 EPHB3 SPINK7 XXYLT1 FLT1 KCTD2 SYAP1 AP1AR FZD5 EHD1 CDC42EP4 CDC25B SET GTPBP10 MDP1 RNASE13 RUFY1 CSNK1G2 STARD5 CAMK2N2 HSPD1 IGFALS PPME1 FBLN5 U2AF2 DNAJB2 SNCG AP1B1 BPIFA1 FCRL1 BLOC1S1 NAPB ADGRB1 SPP1 GPHN KLRB1 ATG3 PADI2 CHIT1 SERPINF2 VEGFD RAB39B TKFC SLITRK5 ASB9 NCK2 IL22RA2 AGAP3 C1QL1 CPM KRTAP2-4 NANP TMX3 ELAPOR1 CTSG ART3 RBFOX2 ISG15 ABR TSSK1B LILRB1 HPRT1 FOLR3 ELAVL2 GEM FZD1 ASRGL1 NDNF EWSR1 MPPED2 DEFA3 SLITRK1 BIRC2 CAPNS1 SLBP PICK1 DNAJC5B ENO2 CTNNBIP1 ENO1 NAIF1 FCRL6 ALDH5A1 MMP16 CD59 WARS1 FXN AMPD2 NAGPA WBP1L TXNL4B STMN2 ACO1 BMP4 NPM2 FGD2 COQ7 CACNA2D3 MAFG MLEC VARS1 LRRC59 ARHGEF10 APLP2 IDH1 GLT8D2 RAB2B B4GALT1 CT83 SRL ADGRG1 FLII BIN2 CRISPLD2 GPI STAP1 RBM22 LRP12 RGN FGF8 MAP4K1 SEMA3A TBCA ATP6V1F NQO2 CADM1 TYK2 IGSF8 DMBT1 FSD1 MAPK6 RELT SYT17 PPIF CST7 BMPER ATXN10 GSTM3 GBA1 EZR TNFRSF1B CLMP ST6GALNAC5 ALCAM CAB39 ACYP1 VAT1 XYLB RNF122 RBM41 DTD1 RDH12 CRYZ RBBP6 THOC1 PGLYRP4 CHST15 INHBB IRF3 SYT6 RANBP1 TMED10 RBM19 SIGLEC7 PRRT2 DOC2B ESD PSMA7 LRRTM1 KRT19 ENPP5 ATOX1 SFRP1 MVB12B FCER1A DPYS DPEP2 RHEX CD46 SCFD1 GRN LAMTOR3 ACYP2 SEPHS1 CCN1 ST8SIA2 CD83 ITGB2 PCSK2 ALDH3B1 DGCR6 SND1 CCDC24 PALM PDLIM5 DYNC1LI1 MASP1 ADAM12 CRNN BMP10 PSAT1 CKB BCL2L2 GFRA2 DNPH1 IL2RG SELPLG IDI1 JAM2 UNC5D CXCL16 GABARAPL2 RB1 RET RNASE1 LAYN PTP4A2 FOXM1 UCHL1 SERPINE2 STX7 RORB CANT1 SUB1 CSF1 SAA1 GALNT10 LCN1 FERMT3 HDAC2 CLINT1 RBM46 CACNB3 APLP1 LGALSL FZD2 STX1A POFUT3 ASGR1 FTO NAT1 CPN1 ITGB7 ELFN2 GHR ARHGEF25 CD22 IGF1R KIAA1549L MESD HAPLN4 AKR1A1 YWHAH RAMP1 CRMP1 CYGB RABEP1 FOLR2 CAMP TMEM185A ADGRE5 NOG CPLX1 EDA2R SHC1 ADAMTS6 NPTN RAD23A ACVRL1 TEAD3 B3GALT6 ADPGK C1GALT1C1 CACYBP PFN1 VTI1B UBE2D2 RBM39 DUT DDRGK1 ST6GALNAC6 RP9 PRDX6 PPP3R2 DLG2 PBRM1 DCK SHARPIN TYRO3 ANP32B C5orf46 PGAM2 PML LRRC3B PHF3 LMOD1 NLGN1 RBMS1 POR AKT3 DES CHMP4A PLEKHA7 TGFB1 CD163 B4GALT2 PARP11 CCPG1 NCOA7 PFDN2 MANEA SNX12 CEP43 PRKRA CD5 APBB1IP NSF CTNNA1 UBQLN4 RBFOX1 NR1H4 MRPL21 SFN ADAM11 CTDSPL HTRA2 NRBP1 MMACHC OLFML3 POU6F1 METAP2 SUMO2 HS3ST1 FCGR1A PPM1B PSMA1 DDR2 PNKP UNC119B SULT6B1 EGFLAM INSRR DHX8 SGTB LY75 POLR2E ADH5 CXCL2 BTK FXR1 KIR2DL2 AK2 LRP2 GOLM1 TAF10 NTM PKD2 ARHGDIB TSEN15 HLA-G P4HA2 DDX19B NRG2 COX5A FZD9 HOMER1 TAFA4 SEMA6D VASN GDI1 DNM2 RAB38 PSMC3 IL1B GFAP RBP4 AK1 DNAJB11 PRXL2A PTPN11 B3GAT1 PCTP EIF2B1 MAP2K1 GOLM2 LAMA3 CD1B PABPC4 CHCHD10 DNM1 TNFRSF13B DTD2 CRYBB2 G3BP2 BAG6 PLXNB3 LIN7A ITM2B PFDN4 PSG2 NUP98 ELL2 FLRT2 UBE2I APBB3 TBCB PLXNA1 RPS7 PFKFB1 ATG4A SIGLEC5 NUDC CNTN3 SUMO4 OSCAR SRGN MORF4L1 KLHL13 PDRG1 LRRFIP2 DRAP1 GLO1 SERPINA10 ACADS ENTPD1 RUNX3 MCEMP1 BID TRIM28 ALPL TNFSF12 STATH VAMP2 ACADVL MCEE CCDC126 PLCB1 MGAT1 SUMO3 AKT1 TNIP1 MAT2B DLL1 VNN2 HMGB3 CRLF3 GSPT2 NOTUM CARD9 ACHE LILRA4 DCAF12 PTX3 CINP DNAJC18 STAB2 GRK5 TIGAR EGF CRIP2 AHSG ERC1 CCNYL1 MSR1 MTMR7 TCEAL5 ETS2 CDH6 DKK3 TAGLN2 FKBP1A CRYBB1 TPST2 NPPC EIF4A2 ARL6IP5 BASP1 PCK1 C20orf202 MCF2L CDC34 GABBR1 PPM1A MAPK10 LECT2 PLEKHO2 RFPL3 N4BP2L2 IGDCC4 TFPI FN3K SEPTIN6 MMP10 ALK NTRK1 MPZL2 MB21D2 IFNA14 KAZALD1 IL21R CLEC2D RNF43 ARL1 FHIT RDX KAT2A VPS4A UBL5 MAPRE3 PLXDC2 DAG1 DNASE1L2 MPZL1 CD58 SEMA4B GGCT PAM COG8 IFNA4 ERBB3 PPIA MGAT2 CAPN2 TXNL1 COX6C CYLD NDUFV2 HSPA2 PTPMT1 SEPTIN11 RNASE2 KIAA0040 VAPA PHYHIPL PLXND1 TAX1BP1 CHMP1B SNX17 EFEMP1 CRIPT GARS1 TMEM38B MMP19 UMOD BIN3 MPI RABGAP1L NOTCH2 HLA-E FOXO3 STX8 FTL CD109 CTRL AMIGO1 PSMB3 DCUN1D5 CSMD2 HS3ST3A1 UCK1 APOL3 APOA5 TMCC3 TCEA2 OXLD1 FAM86B1 COQ6 KNG1 TNNI2 AMBP NXPH1 BPNT2 OMD IL22RA1 NRP1 EIF2S2 TSN CRLF2 TMPRSS6 PSMA4 GLRX2 CTNNA2 GREM2 PDE6D CPTP B4GALT7 LRFN2 EPN1 FUT8 CAND1 UBE2N TRIML1 ID2 CCL25 MAT1A PSTPIP1 ME1 ARHGAP26 CALCR AZIN1 IER3 TREM2 ARHGAP1 CAMK4 NTRK2 TPT1
